Paper: PMC11590065
Gene lists read by software from the paper's tables and supplementary files (Rummagene). Names were converted to human gene symbols, whatever the organism studied; row order is not kept.

Column: fonc-14-1445794.nxml-Table_1-Protein
Genes (8): ALKBH5 FTO IGF2BP1 IGF2BP2 METTL3 WTAP YTHDF1 YTHDF2

Column: fonc-14-1445794.nxml-Table_2-Target
Genes (6): ALKBH5 CBLL1 FTO IGF2BP1 IGF2BP2 METTL3
